Paper: PMC12448423
Source: Rummagene, which extracts columns of genes from supplementary tables. Genes are given as human symbols even where the study used another organism, and not in the table's order.

Column: pbaf021.nxml-Table_2-Target
Genes (5): ERBB2, BRAF, RET, IDH1, KRAS
